Paper: PMC9977676
Gene lists read by software from the paper's tables and supplementary files (Rummagene). Names were converted to human gene symbols, whatever the organism studied; row order is not kept.

Column: CPR-56-e13373-s002.docx-5-Gene
Caption: TCGA‐SWAD (Figure S2B). The three datasets included 208 same upregulated genes (Figure 2B, Table **S1**)  Table S1. The upregulated genes between the GSE551575, GSE66229, and TCGA‐SWAD datasets. Table S2. The downregulated genes between the GSE551575, GSE66229, and TCGA‐SWAD datasets. Table S3. Gene ontology analysis of upregulated differentially expressed genes between EBV+ versus EBV‐ GC tissues. Table S4. Gene ontology analysis of downregulated differentially expressed genes between EBV+ versus EBV‐ GC tissues. Table S5. Kyoto Encyclopedia of Genes and Genomes analysis of DEGs between EBV+ versus EBV‐ GC tissues. Table S6. Weighted gene co‐expression analysis (WGCNA) analysis of all module genes. Table S7. Key hub genes of |k ME| ≥ 0.7 in each respective module. Table S8: Pathway enrichment analysis of each Molecular Complex Detection (MCODE) component  Click here for additional data file
Genes (133): ACAP1 ADA2 AIF1 AOAH APOL3 ARHGAP9 BIN2 BST2 BTN3A1 BTN3A2 C1QA C1QB C1QC CALHM6 CCL5 CCR5 CD2 CD247 CD300LF CD3D CD3E CD3G CD74 CD84 CD8A CD96 CMKLR1 CRTAM CXCL10 CXCL11 CXCL9 CXCR6 CYBB DHX58 DOCK10 DOK2 EPSTI1 ETV7 FAM78A FASLG FPR3 FYB1 GBP1 GBP2 GBP4 GBP5 GIMAP2 GIMAP4 GIMAP6 GIMAP7 GIMAP8 GMFG GNGT2 GNLY GPR171 GZMA GZMB GZMH GZMK GZMM HAPLN3 HAVCR2 HCK HCST HLA-A HLA-DMB HLA-DOA HLA-DPA1 HLA-DPB1 HLA-DRA ICAM1 IDO1 IFNG IGSF6 IL18BP IL2RA IL2RB IRF1 ITGAL ITGB2 ITGB7 JAK2 JAML KLHL6 KLRD1 LAG3 LAIR1 LAP3 LAX1 LCP2 LGALS9 LILRB1 LILRB4 LST1 MS4A6A MS4A7 MYO1F NCKAP1L NFAM1 NKG7 NLRC3 OAS2 OASL P2RY13 PIK3CD PLA2G7 PLAAT4 PREX1 PSMB10 PSMB9 PSTPIP1 PYHIN1 SH2D1A SIGLEC1 SLAMF7 SLAMF8 SLC9A7 STAT1 TAP1 TAP2 THEMIS TIGIT TIPE2 TLR8 TNFSF13B TRAT1 TRIM22 TYROBP UBASH3A UBE2L6 VCAM1 WARS1 ZNF683

Column: CPR-56-e13373-s002.docx-6-Gene
Genes (117): ACAP1 ADA2 AIF1 AOAH APOL3 ARHGAP9 BIN2 C1QA C1QB C1QC CALHM6 CCL5 CCR5 CD2 CD247 CD300LF CD3D CD3E CD3G CD74 CD84 CD8A CD96 CMKLR1 CRTAM CXCL10 CXCL11 CXCL9 CXCR6 CYBB DOCK10 DOK2 ETV7 FAM78A FASLG FPR3 FYB1 GBP1 GBP4 GBP5 GIMAP2 GIMAP4 GIMAP6 GIMAP7 GIMAP8 GMFG GNGT2 GPR171 GZMA GZMB GZMH GZMK GZMM HAPLN3 HAVCR2 HCK HCST HLA-DMB HLA-DOA HLA-DPA1 HLA-DPB1 HLA-DRA ICAM1 IDO1 IFNG IGSF6 IL18BP IL2RA IL2RB IRF1 ITGAL ITGB2 ITGB7 JAML KLHL6 KLRD1 LAG3 LAIR1 LAP3 LAX1 LCP2 LILRB1 LILRB4 LST1 MS4A6A MS4A7 MYO1F NCKAP1L NFAM1 NKG7 NLRC3 P2RY13 PIK3CD PLA2G7 PREX1 PSMB9 PSTPIP1 PYHIN1 SH2D1A SIGLEC1 SLAMF7 SLAMF8 STAT1 TAP1 TAP2 THEMIS TIGIT TIPE2 TLR8 TNFSF13B TRAT1 TRIM22 TYROBP UBASH3A UBE2L6 VCAM1 WARS1
